Paper: PMC9288482
Source: Rummagene, which extracts columns of genes from supplementary tables. Genes are given as human symbols even where the study used another organism, and not in the table's order.

Column: 41419_2022_5078_MOESM12_ESM.xlsx-PDO1_vs_PDO1_KIT-KO-Table_S4_Differential_gene_expression_analyses_between_KIT-negative_and_KIT-positive_subcutaneous_tumors
Caption: that KIT expression causes a phenotype change resembling a shift from CMS2 (epithelial-like) to CMS**4**  Supplementary Table 4
Genes (1264): ABAT ABCC10 ABCC3 ABCD1 ABCD3 ABCG1 ABHD12 ABHD2 ABHD4 ABRA ACAA1 ACAA2 ACAT1 ACE2 ACER2 ACKR2 ACSF2 ACSL5 ACSM3 ACVR1B ACVRL1 ADAR ADCK2 ADCY1 ADIPOR2 ADIRF ADISSP ADM ADORA1 AFTPH AGBL4 AGK AGO1 AGPAT2 AGR2 AGT AHCYL1 AHCYL2 AHNAK2 AIP AK1 AKAP1 AKAP19 AKAP8L AKR1A1 AKR1B10 ALAD ALDH18A1 ALDH2 ALDH3A1 ALDH3B1 ALG12 ALOX12B ALOX15B AMHR2 AMOTL2 ANK3 ANKRD11 ANKRD13B ANLN ANO6 ANPEP ANXA11 ANXA4 APCDD1 APLP2 APOBEC1 APOBEC3C APOE APOL6 APPL2 AQP6 AQP8 ARAP3 ARCN1 ARFGEF2 ARG2 ARGLU1 ARHGAP18 ARHGAP39 ARL11 ARL6IP1 ARL8B ARLN ARMCX4 ARRDC3 ASCL5 ASIC4 ASMTL ASPM ASS1 ASTN2 ATAD3B ATAT1 ATOH1 ATP1A1 ATP1A4 ATP5F1A ATP5F1B ATP5F1C ATP5F1E ATP5IF1 ATP5MC2 ATP5MG ATP5PB ATP5PF ATP6V0B ATP6V0D1 ATP6V1E2 ATP7B ATP8B1 ATP9A ATRIP ATXN1 AURKA B3GALT6 B4GALNT4 BAMBI BBC3 BCAP31 BGN BHLHE22 BHLHE40 BIN2 BLCAP BMP7 BMX BOD1L2 BORA BORCS7 BPHL BRD2 BSG BST2 BTG1 C12orf56 C12orf75 C17orf114 C18orf21 C1GALT1 C1orf115 C1orf159 C1orf21 C3 C6 C8orf33 CAB39L CABS1 CACNA1F CACNB2 CALB1 CALR CAPN2 CAPN6 CAPZA1 CAPZB CARD11 CARMIL1 CASP1 CASP4 CAT CBX8 CCDC85C CCDC91 CCL20 CCN2 CCNB2 CCNL2 CCT6A CD38 CD55 CD63 CD81 CD99 CDA CDC20B CDC25B CDC42 CDC50B CDC5L CDCA7L CDH17 CDHR1 CDHR2 CDK1 CDK10 CDK5RAP3 CDKN1B CDON CDS2 CDYL CEACAM1 CEACAM5 CEACAM7 CEL CELF1 CELSR1 CES1 CES3 CFAP141 CFAP418 CFAP44 CFAP90 CFL1 CFLAR CHDH CHGA CHMP1A CHMP4B CHMP4C CHMP5 CHP2 CHPF CHPT1 CHST13 CILP CIMIP1 CKB CLCNKA CLDN1 CLDN4 CLEC14A CLEC3B CLEC4D CLU CLYBL CMA1 CNBP CNIH4 CNNM4 CNOT1 CNR1 CNR2 CNTNAP5 COG3 COL10A1 COL3A1 COL5A2 COMMD7 COMT COPS9 CORO1C COTL1 COX7B CPA6 CPD CPLANE2 CPNE1 CPNE3 CPO CPS1 CPT1A CRAT CRCP CRELD2 CRIP3 CRTAP CRY1 CRY2 CRYL1 CRYZ CSDE1 CSF1R CSGALNACT2 CSNK2A1 CSNK2A2 CSRP2 CSTPP1 CTDSP2 CTH CTNNBIP1 CTNND1 CTNND2 CTSA CTSB CTSH CTSL CTSS CTSZ CUX1 CXCL17 CXCR6 CYB561D1 CYB5D2 CYGB CYP24A1 CYP2W1 DAB2 DAG1 DDB1 DDB2 DDIT3 DDX17 DDX31 DDX39A DDX3Y DDX60 DDX60L DEFB1 DENND1A DENND1C DGAT2 DGCR8 DGKI DHH DIDO1 DIO2 DIO3 DLC1 DLX5 DMP1 DMRTA2 DMTN DNAJC5 DNAJC6 DNAJC9 DNHD1 DOK4 DOP1A DSG4 DSP DSTN DTWD2 DUSP16 DUSP6 DVL1 EBI3 EBPL ECD EDAR EDARADD EEF1A1 EFNA1 EFNB2 EFR3A EHD1 EHMT2 EI24 EIF2AK4 EIF3F EIF3I EIF5A ELAPOR1 ELF3 ELK3 ELMO3 ELOA EMC10 EMILIN3 EMP1 EMP2 ENDOD1 ENO1 EPAS1 EPB41 EPB41L1 EPB41L2 EPB41L4B EPDR1 EPHA2 EPHB1 EPHB2 EPHB3 EPHX2 EPS8L1 ERAL1 ERBB3 ERC2 ERFL ERGIC1 ERLN ERO1A ERO1B ERP27 ESYT2 ETHE1 EVC2 EXD3 EXOC4 F11R FAABTP FABP1 FADS1 FADS2 FAM110A FAM120A FAM13A FAM181B FAM32A FAM3A FAM3B FAM3D FAM90A1 FAR2 FAT1 FCGR1A FERMT1 FGF20 FHOD3 FKBP10 FKTN FLII FMN1 FN1 FNBP1 FNBP1L FNDC3B FNDC5 FOS FOSL2 FOXN4 FREM2 FSTL1 FTL FUCA2 FUT6 FXYD3 FZD7 GABRB1 GALNT2 GAMT GCAT GCC2 GCLC GCNT3 GDE1 GDPD3 GET1 GFRA2 GGH GGT1 GGTLC1 GHITM GID8 GIMAP5 GLB1 GNAS GNAT2 GNE GOLIM4 GOLM1 GORAB GP5 GPA33 GPC3 GPD1L GPR15LG GPRC5A GPT2 GPX3 GRAMD1C GRHL3 GRIA1 GRPEL1 GSTM2 GTPBP2 GUCA2A H1-0 H1-2 H2AC25 HAAO HACD3 HADHA HAGH HBB HBP1 HCAR1 HDAC1 HDAC2 HDGF HDLBP HERPUD1 HHATL HHLA1 HHLA2 HIGD1A HIPK1 HLA-A HLA-B HLA-DPA1 HM13 HMGCS2 HNRNPH1 HOXA10 HOXA11 HOXA6 HOXB6 HOXC4 HOXD9 HP1BP3 HRH2 HSD11B2 HSP90AA1 HSP90AB1 HSP90B1 HSPA1A HSPA5 HSPD1 HTR2C HTRA4 IARS2 ICA1 ICMT ID1 ID2 IFFO2 IFI27 IFI44 IFI44L IFIT1 IFITM1 IFNGR2 IGSF3 IL10RA IL11RA IL12A IL17D IL17RE IL2RG IL33 IL6R IMP3 INPP5A IPO13 IQSEC1 IRAG1 IRF7 IRX1 ISG15 ISM2 ITGA3 ITK ITPR2 ITPRIPL2 IZUMO1R KALRN KAT14 KATNAL2 KCNA2 KCNK12 KCNN4 KCTD3 KDELR1 KDM5A KDM5D KHDRBS1 KIAA0319L KIAA1191 KIAA2013 KIF3B KIRREL1 KIT KLF10 KLHDC3 KRT20 KRT23 KRTAP5-5 KSR1 KYAT3 LAD1 LAGE3 LAMB3 LAMP2 LAPTM4B LAPTM5 LBH LCE1E LCK LCTL LDB3 LDHA LECT2 LENEP LENG8 LGALS14 LGALS3 LGALS4 LGALS9 LGR5 LGSN LILRA2 LIN54 LINS1 LIPH LITAF LMO7 LPA LRP1 LRP1B LRP3 LRRC3 LRRC37A3 LRRC42 LRRC59 LRRC66 LRRC8B LRRFIP2 LRSAM1 LSM14B LTBP1 LTBP2 LTF LUC7L LURAP1 LUZP1 LY75 LYPLA2 LZTS3 MACROH2A1 MAFA MAGEA6 MAGEB2 MAGED1 MAL2 MALSU1 MANSC4 MAP3K13 MAP3K7 MAPKAPK2 MAPRE2 MARCKSL1 MARK4 MARVELD1 MAT2A MAZ MBD6 MCM4 MCU MDH2 MDM4 MEAK7 MECR MED17 MEGF6 MEP1A MFAP4 MFHAS1 MFSD6 MGA MIEN1 MINDY1 MINDY3 MISP MKNK1 MKRN1 MLF1 MLN MMP2 MMS22L MOV10 MPC2 MPHOSPH8 MPP1 MRPL32 MRPL33 MRPS16 MRPS5 MSL1 MT1B MT1F MT1G MT1M MT1X MT2A MTF1 MTOR MTUS2 MUC13 MUC20 MUC5B MUC6 MUL1 MX1 MX2 MXD1 MXI1 MYBPHL MYC MYDGF MYH1 MYH6 MYL1 MYO18A MYO1A MYO1D MYO5B MYO7A MYORG MYSM1 NAB1 NANS NAT8 NBEAL2 NCAPD3 NCAPG2 NCDN NCKAP1 NCOA1 NDC1 NDRG1 NDRG3 NDST1 NDUFA1 NDUFAF5 NDUFB10 NDUFS2 NDUFV3 NEDD9 NELFA NELFCD NELL2 NEU1 NEURL1B NF1 NFE2L3 NFIA NHERF1 NHSL3 NLN NLRP1 NNAT NOC2L NOL4L NOX1 NPC1 NPM3 NPNT NPPB NPR2 NPY4R NQO1 NR1H3 NR6A1 NRDC NRM NUDT4 NUFIP2 NUTM2D OAF OARD1 OAS1 OAS2 OAS3 OASL OAT OAZ1 OBSCN ODAM ODR4 OGT OLFM3 OSBPL2 OSBPL9 OSER1 OST4 OTUD1 OTUD3 P2RY10 P3H4 P4HA1 P4HA2 PAM16 PAN2 PANK1 PANX2 PARK7 PARP8 PARP9 PARPBP PBLD PBX2 PCCA PCDHA9 PCDHGB4 PCGF5 PCK1 PCNA PCSK6 PDCD4 PDCD6IP PDE10A PDIA3 PDIA4 PDK4 PDP1 PDZK1 PEPD PEX10 PGD PGRMC2 PHC2 PHLDA3 PID1 PIDD1 PIGC PIGT PIK3C2B PIK3IP1 PIP5K1B PITX2 PKDREJ PLA2G15 PLA2G2A PLA2G4F PLA2R1 PLAU PLCB2 PLCG2 PLEKHA2 PLP1 PLS3 PLTP PMM1 PMPCB PNCK PODN POFUT1 POFUT3 POGK POLDIP2 POLE4 POLR1D POR PPARA PPCS PPID PPP1R11 PPP1R14D PPP1R15A PPP1R15B PPP1R1C PPP1R3B PPP2R2B PRCP PRDM1 PRDX1 PRDX2 PRDX5 PRDX6 PRICKLE1 PRKCD PRKX PRODH PROM1 PROM2 PRPF6 PRR3 PRR5 PRRC2A PRSS1 PRSS23 PRSS57 PRSS8 PRUNE2 PSG9 PSMA7 PTK2 PTPRA PTPRR PTPRU PTPRZ1 PUM2 PXK PXMP4 PYGB QPRT QTMAN R3HCC1L RAB11FIP1 RAB11FIP5 RAB1B RAB22A RAB3GAP2 RAB6B RAB6C RACGAP1 RAD18 RAD51C RAD54L RALBP1 RALGAPA2 RANBP17 RAP1GAP2 RASA3 RASGRP4 RBBP4 RBM5 RBP1 RBP4 RC3H1 RCC1 RCC2 RDH10 REEP4 REEP6 REN RER1 RETSAT RGMB RHBDL2 RHOBTB2 RHOF RHOQ RHOU RHOXF1 RING1 RMI2 RNASEH2B RND3 RNF122 RNF128 RNF135 RNF170 RNF19B RNF227 RNF39 RNPC3 ROMO1 ROPN1B ROPN1L RPF1 RPL11 RPL13A RPL14 RPL22 RPL22L1 RPL23A RPL29 RPL5 RPLP0 RPLP1 RPN2 RPS21 RPS26 RPS3 RPS4Y1 RPS6KA1 RPSA RSL24D1 RSRP1 RTF2 RTN4 S100A14 S100A4 S100A9 S100P SAMD9 SAMD9L SAP18 SARAF SATB1 SBF2 SCAMP3 SCARA3 SCD SCG2 SCN2A SCNN1A SDC4 SDCBP2 SDHA SDHD SDR16C5 SEC31B SEC61B SEC62 SECISBP2L SECTM1 SEL1L SELENBP1 SEMA3C SEMA5A SEMA6A SEPHS2 SERINC3 SERINC5 SERPINA1 SERPINB5 SERPINF1 SERTAD3 SF1 SF3B3 SFTA2 SFXN3 SGK2 SHFL SHLD1 SHLD2 SHTN1 SIGIRR SIN3B SINHCAF SLAMF7 SLC10A3 SLC11A2 SLC13A2 SLC15A1 SLC17A7 SLC17A9 SLC19A3 SLC1A5 SLC22A23 SLC25A39 SLC25A6 SLC26A2 SLC26A3 SLC27A2 SLC27A4 SLC2A4RG SLC30A2 SLC35A5 SLC35D1 SLC35D3 SLC35E2B SLC36A1 SLC38A10 SLC38A4 SLC39A10 SLC39A11 SLC39A2 SLC40A1 SLC45A1 SLC45A3 SLC46A1 SLC47A1 SLC4A2 SLC52A3 SLC5A10 SLC60A1 SLC6A20 SLC6A4 SLC6A6 SLC7A7 SLC9A2 SLC9A3 SLCO2B1 SMARCA1 SMG8 SMPD1 SNRNP200 SNRPD2 SNW1 SORL1 SOX4 SP6 SPACA3 SPAG4 SPAG8 SPATA1 SPEN SPG7 SPINDOC SPINK1 SPINT1 SPN SPRED2 SPTLC2 SPTLC3 SQOR SQSTM1 SRGAP2B SRGAP3 SRI SRRM2 SRSF10 SRSF4 SSR4 SSX2IP ST6GAL1 STIL STIM1 STK24 STK38 STMN1 STON1 STRADB STT3B STUB1 STX16 STX7 STXBP3 STYXL2 SUCLG2 SULT2B1 SUPT16H SUPT3H SURF4 SUSD3 SYNE2 SYNE3 SYT7 TARBP1 TARDBP TAS2R30 TBX3 TCERG1 TCIRG1 TCN2 TCP1 TDP2 TERF1 TEX261 TFAP2A TFAP2C TFCP2L1 TGFBI TGFBR3 TGM2 TGOLN2 THAP4 TIMM10 TJP2 TLCD1 TLCD3A TLE1 TLE2 TLE4 TLN2 TM4SF1 TM4SF20 TM9SF2 TM9SF4 TMBIM1 TMC2 TMCC1 TMED9 TMEM141 TMEM164 TMEM187 TMEM200A TMEM221 TMEM222 TMEM230 TMEM245 TMEM266 TMEM37 TMEM44 TMEM45B TMEM72 TMEM82 TMEM9 TMEM97 TMOD2 TMPO TMPRSS2 TMSB15A TMSB4Y TMX4 TNC TNFRSF8 TNNC1 TNNC2 TNNT3 TNRC6A TNS3 TOMM22 TOP2A TP73 TPBGL TPD52L2 TPI1 TPO TRAM1 TRARG1 TRIB3 TRIM31 TRIM32 TRIM36 TRIM38 TRIM45 TRIM56 TRIM66 TRMT11 TRPC4 TSEN2 TSPAN1 TSPAN12 TSPAN6 TTC4 TTLL10 TTLL12 TTN TUBA1A TUBA3C TUBB TUBGCP6 TUFT1 TUG1 TXLNA TYRO3 TYSND1 UBAC1 UBD UBE2C UBE2D2 UBE2G2 UBE2L6 UBE2R2 UBXN10 UCHL1 UFC1 UGGT1 UNC119 UNC13D UNC5A UNC5B UQCR11 UQCRC1 UQCRQ URAD VEGFA VLDLR VPS52 VSIG2 VWDE VXN WASL WDR73 WDR81 WHRN WIPF2 WNT11 WRNIP1 XAF1 XPNPEP3 XRCC5 YARS1 YBX2 YPEL2 YTHDF2 ZBTB17 ZBTB32 ZBTB33 ZC3H11D ZCCHC24 ZDHHC4 ZFAND1 ZFTRAF1 ZFY ZFYVE19 ZMIZ2 ZMYM2 ZMYND8 ZNF184 ZNF251 ZNF287 ZNF362 ZNF385A ZNF469 ZNF529 ZNF570 ZNF577 ZNF581 ZNF585B ZNF644 ZNF660 ZNF664 ZNF713 ZNF721 ZNF761 ZNHIT1 ZPBP ZSCAN20 ZZEF1

Column: 41419_2022_5078_MOESM12_ESM.xlsx-PDO1_vs_PDO1_KIT-KO-Unnamed_1
Caption: that KIT expression causes a phenotype change resembling a shift from CMS2 (epithelial-like) to CMS**4**  Supplementary Table 4
Genes (1250): ABAT ABCC10 ABCC3 ABCD1 ABCD3 ABCG1 ABHD12 ABHD2 ABHD4 ABRA ACAA1 ACAA2 ACAT1 ACE2 ACER2 ACKR2 ACSF2 ACSL5 ACSM3 ACVR1B ACVRL1 ADAR ADCK2 ADCY1 ADIPOR2 ADIRF ADM ADORA1 AFTPH AGBL4 AGK AGO1 AGPAT2 AGR2 AGT AHCYL1 AHCYL2 AHNAK2 AIP AK1 AKAP1 AKAP8L AKR1A1 AKR1B10 ALAD ALDH18A1 ALDH2 ALDH3A1 ALDH3B1 ALG12 ALOX12B ALOX15B AMHR2 AMOTL2 ANK3 ANKRD11 ANKRD13B ANLN ANO6 ANPEP ANTXRL ANXA11 ANXA4 APCDD1 APLP2 APOBEC1 APOBEC3C APOE APOL6 APPL2 AQP6 AQP8 ARAP3 ARCN1 ARFGEF2 ARG2 ARGLU1 ARHGAP18 ARHGAP39 ARL11 ARL6IP1 ARL8B ARMCX4 ARRDC3 ASCL5 ASIC4 ASMTL ASPM ASS1 ASTN2 ATAD3B ATAT1 ATOH1 ATP1A1 ATP1A4 ATP5F1A ATP5F1B ATP5F1C ATP5F1E ATP5IF1 ATP5MC2 ATP5MG ATP5PB ATP5PF ATP6V0B ATP6V0D1 ATP6V1E2 ATP7B ATP8B1 ATP9A ATRIP ATXN1 AURKA B3GALT6 B4GALNT4 BAMBI BBC3 BCAP31 BGN BHLHE22 BHLHE40 BIN2 BLCAP BMP7 BMX BOD1L2 BORA BPHL BRD2 BSG BST2 BTG1 C1GALT1 C3 C6 CAB39L CABS1 CACNA1F CACNB2 CALB1 CALR CAPN2 CAPN6 CAPZA1 CAPZB CARD11 CARMIL1 CASP1 CASP4 CAT CBX8 CCDC85C CCDC91 CCL20 CCL5 CCN2 CCNB2 CCNL2 CCT6A CD38 CD55 CD63 CD81 CD99 CDA CDC20B CDC25B CDC42 CDC50B CDC5L CDCA7L CDH17 CDHR1 CDHR2 CDK1 CDK10 CDK5RAP3 CDKN1B CDON CDS2 CDYL CEACAM1 CEACAM5 CEACAM7 CEL CELF1 CELSR1 CES1 CES3 CFAP44 CFL1 CFLAR CHDH CHGA CHMP1A CHMP4B CHMP4C CHMP5 CHP2 CHPF CHPT1 CHST13 CILP CKB CLCNKA CLDN1 CLDN4 CLEC14A CLEC3B CLEC4D CLU CLYBL CMA1 CNBP CNIH4 CNNM4 CNOT1 CNR1 CNR2 CNTNAP5 COG3 COL10A1 COL3A1 COL5A2 COMMD7 COMT COPS9 CORO1C COTL1 COX7B CPA6 CPD CPLANE2 CPNE1 CPNE3 CPO CPS1 CPT1A CRAT CRCP CRELD2 CRIP3 CRTAP CRY1 CRY2 CRYBB2 CRYL1 CRYZ CSDE1 CSF1R CSGALNACT2 CSNK2A1 CSNK2A2 CSRP2 CTDSP2 CTH CTNNBIP1 CTNND1 CTNND2 CTSA CTSB CTSH CTSL CTSS CTSZ CUX1 CXCL17 CXCR6 CYB561D1 CYB5D2 CYFIP1 CYGB CYP24A1 CYP2W1 DAB2 DAG1 DDB1 DDB2 DDIT3 DDX17 DDX31 DDX39A DDX3Y DDX60 DDX60L DEFB1 DENND1A DENND1C DGAT2 DGCR8 DGKI DHH DIDO1 DIO2 DIO3 DLC1 DLX5 DMP1 DMRTA2 DMTN DNAJC5 DNAJC6 DNAJC9 DNHD1 DOK4 DOP1A DSG4 DSP DSTN DTWD2 DUSP16 DUSP6 DVL1 EBI3 EBPL ECD EDAR EDARADD EEF1A1 EFNA1 EFNB2 EFR3A EHD1 EHMT2 EI24 EIF2AK4 EIF3F EIF3I EIF5A ELAPOR1 ELF3 ELK3 ELMO3 ELOA EMC10 EMILIN3 EMP1 EMP2 ENDOD1 ENO1 EPAS1 EPB41 EPB41L1 EPB41L2 EPB41L4B EPDR1 EPHA2 EPHB1 EPHB2 EPHB3 EPHX2 EPS8L1 ERAL1 ERBB3 ERC2 ERGIC1 ERLN ERO1A ERO1B ERP27 ESYT2 ETHE1 EVC2 EXD3 EXOC4 F11R FAABTP FABP1 FADS1 FADS2 FAM110A FAM120A FAM13A FAM181B FAM32A FAM3A FAM3B FAM3D FAM90A1 FAR2 FAT1 FCGR1A FERMT1 FGF20 FHOD3 FKBP10 FKTN FLII FMN1 FN1 FNBP1 FNBP1L FNDC3A FNDC3B FNDC5 FOS FOSL2 FOXN4 FREM2 FSTL1 FTL FUCA2 FUT6 FXYD3 FZD7 GABRB1 GALNT2 GAMT GCAT GCC2 GCLC GCNT3 GDE1 GDPD3 GET1 GFRA2 GGH GGT1 GGTLC1 GHITM GID8 GIMAP5 GLB1 GNAS GNAT2 GNE GOLIM4 GOLM1 GORAB GP5 GPA33 GPC3 GPD1L GPR20 GPRC5A GPT2 GPX3 GRAMD1C GRHL3 GRIA1 GRPEL1 GSTM2 GTPBP2 GUCA2A H1-0 H1-2 H2AC25 HAAO HACD3 HADHA HAGH HBB HBP1 HCAR1 HDAC1 HDAC2 HDGF HDLBP HERPUD1 HHATL HHLA1 HHLA2 HIGD1A HIPK1 HLA-A HLA-B HLA-DPA1 HM13 HMGCS2 HNRNPH1 HOXA10 HOXA11 HOXA6 HOXB6 HOXC4 HOXD9 HP1BP3 HRH2 HSD11B2 HSP90AA1 HSP90AB1 HSP90B1 HSPA1A HSPA5 HSPD1 HTR2C HTRA4 IARS2 ICA1 ICMT ID1 ID2 IFFO2 IFI27 IFI44 IFI44L IFIT1 IFITM1 IFNGR2 IGSF3 IKBKE IL10RA IL11RA IL12A IL17D IL17RE IL2RG IL33 IL6R IMP3 INPP5A IPO13 IQSEC1 IRAG1 IRF7 IRX1 ISG15 ISM2 ITGA3 ITK ITPR2 ITPRIPL2 IZUMO1R KALRN KATNAL2 KCNA2 KCNK12 KCNN4 KCTD3 KDELR1 KDM5A KDM5D KHDRBS1 KIAA0319L KIAA1191 KIAA2013 KIF3B KIRREL1 KIT KLF10 KLHDC3 KRT20 KRT23 KRTAP5-5 KSR1 KYAT3 LAD1 LAGE3 LAMB3 LAMP2 LAPTM4B LAPTM5 LBH LCE1E LCK LCTL LDB3 LDHA LECT2 LENEP LENG8 LGALS14 LGALS3 LGALS4 LGALS9 LGR5 LGSN LILRA2 LIN54 LINS1 LIPH LITAF LMO7 LPA LRP1 LRP1B LRP3 LRRC3 LRRC37A3 LRRC42 LRRC59 LRRC66 LRRC8B LRRFIP2 LRSAM1 LSM14B LTBP1 LTBP2 LTF LUC7L LURAP1 LUZP1 LY75 LYPLA2 LZTS3 MACROH2A1 MAFA MAGEA6 MAGEB2 MAGED1 MAL2 MALSU1 MANSC4 MAP3K13 MAP3K7 MAPKAPK2 MAPRE2 MARCKSL1 MARK4 MARVELD1 MAT2A MAZ MBD6 MCM4 MCU MDH2 MDM4 MEAK7 MECR MED17 MEGF6 MEP1A MFAP4 MFHAS1 MFSD6 MGA MIEN1 MINDY1 MINDY3 MISP MKNK1 MKRN1 MLF1 MLN MMP2 MMS22L MOV10 MPC2 MPHOSPH8 MPP1 MRPL32 MRPL33 MRPS16 MRPS21 MRPS5 MSL1 MT1B MT1F MT1G MT1M MT1X MT2A MTF1 MTOR MTUS2 MUC13 MUC20 MUC5B MUC6 MUL1 MX1 MX2 MXD1 MXI1 MYBPHL MYC MYDGF MYH1 MYH6 MYL1 MYO18A MYO1A MYO1D MYO5B MYO7A MYORG MYSM1 NAB1 NANS NAT8 NBEAL2 NCAPD3 NCAPG2 NCDN NCKAP1 NCOA1 NDC1 NDRG1 NDRG3 NDST1 NDUFA1 NDUFAF5 NDUFB10 NDUFS2 NDUFV3 NEDD9 NELFA NELFCD NELL2 NEU1 NEURL1B NF1 NFE2L3 NFIA NHERF1 NHSL3 NLN NLRP1 NNAT NOC2L NOL4L NOX1 NPC1 NPM3 NPNT NPPB NPR2 NPY4R NQO1 NR1H3 NR6A1 NRDC NRM NUDT4 NUFIP2 NUTM2D OAF OARD1 OAS1 OAS2 OAS3 OASL OAT OAZ1 OBSCN ODAM OGT OLFM3 OSBPL2 OSBPL9 OSER1 OST4 OTUD1 OTUD3 P2RY10 P3H4 P4HA1 P4HA2 PAM16 PAN2 PANK1 PANX2 PARK7 PARP8 PARP9 PARPBP PBLD PBX2 PCCA PCDHA9 PCDHGB4 PCGF5 PCK1 PCNA PCSK6 PDCD4 PDCD6IP PDE10A PDIA3 PDIA4 PDK4 PDP1 PDZK1 PEPD PEX10 PGD PGRMC2 PHC2 PHLDA3 PID1 PIDD1 PIGC PIGT PIK3C2B PIK3IP1 PIP5K1B PITX2 PKDREJ PLA2G15 PLA2G2A PLA2G4F PLA2R1 PLAU PLCB2 PLCG2 PLEKHA2 PLP1 PLS3 PLTP PMM1 PMPCB PNCK PNLIPRP2 PODN POFUT1 POFUT3 POGK POLDIP2 POLE4 POLR1D POR PPARA PPCS PPID PPP1R11 PPP1R14D PPP1R15A PPP1R15B PPP1R1C PPP1R3B PPP2R2B PRCP PRDM1 PRDX1 PRDX2 PRDX5 PRDX6 PRELID2 PRICKLE1 PRICKLE4 PRKCD PRKX PRODH PROM1 PROM2 PRPF6 PRR3 PRR5 PRRC2A PRSS1 PRSS23 PRSS57 PRSS8 PRUNE2 PSG9 PSMA7 PTK2 PTPRA PTPRR PTPRU PTPRZ1 PUM2 PXK PXMP4 PYGB QPRT QTMAN R3HCC1L RAB11FIP1 RAB11FIP5 RAB1B RAB22A RAB3GAP2 RAB6B RAB6C RACGAP1 RAD18 RAD51C RAD54L RALBP1 RALGAPA2 RANBP17 RAP1GAP2 RASA3 RASGRP4 RBBP4 RBM5 RBP1 RBP4 RC3H1 RCC1 RCC2 RDH10 REEP4 REEP6 REN RER1 RETSAT RFLNA RGMB RHBDL2 RHOBTB2 RHOF RHOQ RHOU RHOXF1 RING1 RMI2 RNASEH2B RND3 RNF115 RNF122 RNF128 RNF135 RNF170 RNF19B RNF39 RNPC3 ROMO1 ROPN1B ROPN1L RPF1 RPL11 RPL13A RPL14 RPL22 RPL22L1 RPL23A RPL29 RPL5 RPLP0 RPLP1 RPN2 RPS21 RPS26 RPS3 RPS4Y1 RPS6KA1 RPSA RSL24D1 RSRP1 RTF2 RTN4 S100A14 S100A4 S100A9 S100P SAMD9 SAMD9L SAP18 SARAF SATB1 SBF2 SCAMP3 SCARA3 SCD SCG2 SCN2A SCNN1A SDC4 SDCBP2 SDHA SDHD SDR16C5 SEC31B SEC61B SEC62 SECISBP2L SECTM1 SEL1L SELENBP1 SEMA3C SEMA5A SEMA6A SEPHS2 SERINC3 SERINC5 SERPINA1 SERPINB5 SERPINF1 SERTAD3 SF1 SF3B3 SFTA2 SFXN3 SGK2 SHLD2 SHTN1 SIGIRR SIN3B SINHCAF SLAMF7 SLC10A3 SLC11A2 SLC13A2 SLC15A1 SLC17A7 SLC17A9 SLC19A3 SLC1A5 SLC22A23 SLC25A39 SLC25A6 SLC26A2 SLC26A3 SLC27A2 SLC27A4 SLC2A4RG SLC30A2 SLC35A5 SLC35D1 SLC35D3 SLC35E2B SLC36A1 SLC38A10 SLC38A4 SLC39A10 SLC39A11 SLC39A2 SLC40A1 SLC45A1 SLC45A3 SLC46A1 SLC47A1 SLC4A2 SLC52A3 SLC5A10 SLC60A1 SLC6A20 SLC6A4 SLC6A6 SLC7A7 SLC9A2 SLC9A3 SLCO2B1 SMARCA1 SMG8 SMPD1 SNRNP200 SNRPD2 SNW1 SORL1 SOX4 SP6 SPACA3 SPAG4 SPAG8 SPATA1 SPEN SPG7 SPINK1 SPINT1 SPN SPRED2 SPTLC2 SPTLC3 SQOR SQSTM1 SRGAP2 SRGAP2B SRGAP3 SRI SRRM2 SRSF10 SRSF4 SSR4 SSX2IP ST6GAL1 STIL STIM1 STK24 STK38 STMN1 STON1 STRADB STT3B STUB1 STX16 STX7 STXBP3 SUCLG2 SULT2B1 SUPT16H SUPT3H SURF4 SUSD3 SYNE2 SYNE3 SYT7 TARBP1 TARDBP TAS2R30 TBX3 TCERG1 TCIRG1 TCN2 TCP1 TDP2 TERF1 TEX261 TFAP2A TFAP2C TFCP2L1 TGFBI TGFBR3 TGM2 TGOLN2 THAP4 TIMM10 TJP2 TLCD1 TLCD3A TLE1 TLE2 TLE4 TLN2 TM4SF1 TM4SF20 TM9SF2 TM9SF4 TMBIM1 TMC2 TMCC1 TMED9 TMEM141 TMEM164 TMEM187 TMEM200A TMEM221 TMEM222 TMEM230 TMEM245 TMEM37 TMEM44 TMEM45B TMEM72 TMEM82 TMEM9 TMEM97 TMOD2 TMPO TMPRSS2 TMSB15A TMSB4Y TMX4 TNC TNFRSF8 TNNC1 TNNC2 TNNT3 TNRC6A TNS3 TOMM22 TOP2A TP73 TPBGL TPD52L2 TPI1 TPO TPTE TRAM1 TRARG1 TRIB3 TRIM31 TRIM32 TRIM36 TRIM38 TRIM45 TRIM56 TRIM66 TRMT11 TRPC4 TSEN2 TSPAN1 TSPAN12 TSPAN6 TTC4 TTLL10 TTLL12 TTN TUBA1A TUBA3C TUBB TUBGCP6 TUFT1 TUG1 TXLNA TYRO3 TYSND1 UBAC1 UBD UBE2C UBE2D2 UBE2G2 UBE2L6 UBE2R2 UBXN10 UCHL1 UFC1 UGGT1 UNC119 UNC13D UNC5A UNC5B UQCR11 UQCRC1 UQCRQ URAD VEGFA VLDLR VPS52 VSIG2 VWDE WASL WDR73 WDR81 WHRN WIPF2 WNT11 WRNIP1 XAF1 XPNPEP3 XRCC5 YARS1 YBX2 YPEL2 YTHDF2 ZBTB17 ZBTB32 ZBTB33 ZCCHC24 ZDHHC4 ZFAND1 ZFTRAF1 ZFY ZFYVE19 ZMIZ2 ZMYM2 ZMYND8 ZNF184 ZNF251 ZNF287 ZNF362 ZNF385A ZNF469 ZNF529 ZNF570 ZNF577 ZNF581 ZNF585B ZNF644 ZNF660 ZNF664 ZNF713 ZNF721 ZNF761 ZNHIT1 ZPBP ZSCAN20 ZZEF1

Column: 41419_2022_5078_MOESM12_ESM.xlsx-PDO2_vs_PDO2_KIT-Table_S4_Differential_gene_expression_analyses_between_KIT-negative_and_KIT-positive_subcutaneous_tumors
Caption: that KIT expression causes a phenotype change resembling a shift from CMS2 (epithelial-like) to CMS**4**  Supplementary Table 4
Genes (515): A2M ABCB1 ABCC3 ACADVL ACSS1 ACTA1 ACTG1 ADAMTSL1 ADH4 AHNAK AIM2 ALDH18A1 ALG10B ANAPC4 ANGEL1 ANKRD37 ANKRD45 ANO9 APCDD1 APOE ARHGEF10L ARL16 ARRDC3 ASTN2 ATP11C ATP1B4 ATP2B4 ATP6V1C2 B4GALT1 BAZ1B BCOR BEX4 BHLHE40 BICRAL BIK BLK BLTP2 BMP5 BMPR1B BOD1L2 BPIFB4 BZW2 C14orf132 C14orf39 C19orf33 C19orf38 C1GALT1C1L C3orf18 C7orf57 C8orf58 CACNA1E CADM2 CAPN8 CAPS2 CATIP CAVIN2 CCDC152 CCDC172 CCDC184 CCDC88A CCDC9B CCNE1 CD36 CD5 CD53 CDCA3 CDH4 CDK5RAP3 CDKN1C CEACAM5 CEMIP CES1 CGA CHIC1 CHKA CHRNA3 CHST11 CIB2 CIITA CKAP4 CLEC1B CLRN3 CMIP CNBD1 CNTN1 COL10A1 COL16A1 COL17A1 COL1A2 COPS6 COX6A2 CPXM1 CR1 CRTAP CSN2 CTTN CTXN2 CTXND1 CX3CL1 CXCL14 CYP26C1 CYP2F1 CYP2R1 CYP2S1 CYP2U1 CYP3A43 CYP3A5 CYP4F12 CYP4X1 DCC DCTN5 DDX39B DDX60L DEFA5 DENND6A DHRS2 DIP2C DKK4 DLX1 DNAAF5 DNAAF9 DOK4 DPEP3 DRGX DTX3L DUSP16 DYNC2H1 EDIL3 EGLN3 EIF5A2 ENC1 ENO2 ENPP3 ENTHD1 EOMES ERC1 ERRFI1 ERVMER34-1 EZHIP F2RL1 FABP1 FABP4 FAM170A FAM234B FAM9A FBXO46 FGF13 FGF19 FHL5 FILIP1 FKBP4 FN1 FNBP4 FOS FOSL2 FOXI3 FOXJ2 FOXR2 FREM1 FRMD7 FST FSTL3 FSTL5 FTHL17 FXYD1 FXYD3 GABRA3 GABRE GAGE12H GAGE12J GAGE2A GALC GCG GCGR GDNF GET4 GIGYF1 GIMAP6 GJB6 GLG1 GLRB GNAS GPR15LG GPR88 GPRC5A GREM2 GRHL1 GRIN3A GSTCD GTSF1 H2BC12 HABP4 HACL2 HAS3 HAUS7 HEBP1 HEPHL1 HERPUD1 HEYL HIP1 HIPK1 HLA-C HNF4G HOXB6 HPDL HRH3 HS3ST5 IAPP IER5L IFI27 IFI6 IFIH1 IFIT1 IFIT3 IFITM3 IFRD1 IGDCC4 IGFBP7 IL1R1 ILKAP INCA1 INHBA INSL3 INTS7 IQGAP3 IRAG2 ITGA1 ITIH2 JCHAIN KAT5 KCNA6 KCND2 KCNE1 KCNJ1 KIF22 KIFC2 KIR2DL3 KIR3DL1 KIR3DL2 KLHL40 KRT25 KRT34 KRT40 KRT86 KRTAP11-1 KRTAP4-6 LAMB1 LAMP1 LAP3 LCE2A LCN8 LDHA LDHC LENEP LENG8 LGALS3 LGI2 LIPA LMBR1 LMO2 LMX1A LOXHD1 LPIN3 LRP12 LRRC18 LRRC4B LSMEM1 LUC7L3 LUZP4 LY6E LYLDT1 LYVE1 MAFF MAGEA11 MAGEA4 MAGEA6 MAGEB16 MAGEB6B MAGEC2 MC5R MGAT5 MGST3 MLANA MMP23B MMP27 MMP8 MRPL11 MRPL15 MSX2 MTERF4 MTMR11 MUC20 MX1 MXD3 MYCBP2 MYH13 MYL1 MYL6 MYO10 MYO16 MYOC NALCN NBEA NDN NDRG1 NEDD8 NETO2 NIPAL4 NKX2-3 NLGN4X NLRP2 NOL4L NOSTRIN NOXO1 NPAS2 NPAS3 NPC1L1 NPIPB4 NPL NPY4R NTN3 NXT2 OAS2 OR52E6 OSBPL6 OSBPL7 OTOG P4HA1 PACC1 PADI1 PAEP PAGE1 PAGE2 PAGE2B PAN2 PANX3 PAPSS1 PAQR5 PARM1 PARP10 PAX7 PCDH10 PCDHB1 PCED1B PCNX2 PFKFB4 PJA1 PLCD3 PLCG2 PNISR PNMA5 PNMA6E PNN POLL POLQ POU3F4 PPP1R14C PPP1R2C PRAC2 PRH2 PRR20G PRSS41 PTCH1 QSOX1 R3HDM4 RAB23 RABGGTB RBL2 RBM33 RBM5 RBMS2 RCAN2 RCCD1 RCN1 REC114 RERGL RGPD2 RGS18 RGS3 RHPN2 RIGI RNF41 ROBO1 RPA4 RPL12 RPL26 RPL27A RPL37 RPL4 RPL7A RPN1 RPS10 RPS6KA1 RPS8 RPUSD4 RRAS RYR2 S100A14 SAMHD1 SARM1 SAXO4 SCAF11 SCNN1B SDHA SDR16C5 SDR42E2 SEC14L1 SELENON SERPINE1 SEZ6L SGPP1 SHISAL2B SIX3 SLC12A3 SLC15A2 SLC15A3 SLC22A1 SLC22A3 SLC25A42 SLC26A2 SLC26A6 SLC27A6 SLC2A1 SLC2A3 SLC30A1 SLC30A8 SLC38A8 SLC39A12 SLC3A1 SLC43A1 SLC6A11 SLC6A8 SMAD9 SOHLH2 SPACA3 SPCS1 SPINK1 SPIRE2 SPRR4 SPTBN1 SRSF5 SSX3 SSX7 STAB2 STARD13 STAT1 STK36 STYXL2 SULF2 SUV39H2 TAX1BP1 TBX5 TCEAL9 TDO2 TFDP3 TFEC TGOLN2 TM4SF1 TMEM117 TMEM141 TMEM52B TMPRSS11F TMTC2 TNFRSF19 TNFRSF21 TNFSF10 TNFSF18 TNNT3 TP53I11 TPO TRAK2 TRAPPC3L TRIM25 TRIML2 TROAP TRPV3 TSPYL1 TTF2 TTLL13 TYSND1 UBN1 UTS2B VCX VCX3B VDAC2 VEGFB VMA21 VPS13D WDR17 WDR24 WNT11 WNT3A WNT5A WWP1 XAGE5 XIRP2 XK XRCC2 YKT6 ZBTB26 ZDBF2 ZMYND8 ZNF132 ZNF133 ZNF17 ZNF322 ZNF334 ZNF350 ZNF577 ZNF638 ZNF706 ZNF722 ZNF80 ZNF843 ZRSR2

Column: 41419_2022_5078_MOESM12_ESM.xlsx-19_gene-set_high_in_KIT_models-Overlapping_gene-set_19
Caption: that KIT expression causes a phenotype change resembling a shift from CMS2 (epithelial-like) to CMS**4**  Supplementary Table 4
Genes (13): APOE BOD1L2 COL10A1 DDX60L HIPK1 IFI27 IFIT1 LENEP MAGEA6 MX1 OAS2 PLCG2 TPO

Column: 41419_2022_5078_MOESM13_ESM.xlsx-top25_upregulated_in_TGFB-high-Gene
Caption: T-SNE algorithm separated PDO models but not culture condition (control and A83-01 omission) (Fig. **5**)  Supplementary Table 5
Genes (25): ACVR1 AKT3 ASPN BMPR2 CACNA2D1 CALD1 COL5A2 COL8A1 CSGALNACT2 DCN ELK3 FAP FBN1 FNDC1 FRMD6 ITGB1 LUM PDGFC PRRX1 RASSF8 SPOCK1 STON1 TCF4 TIMP2 ZNF532
